Gene lists read by software from the paper's tables and supplementary files (Rummagene). Names were converted to human gene symbols, whatever the organism studied; row order is not kept.

Genes (5): TLR4 TLR3 TLR6 TLR2 TLR1
Column: v1.xml-Table_1-Gene

Paper: PMC3319364
